Gene lists read by software from the paper's tables and supplementary files (Rummagene). Names were converted to human gene symbols, whatever the organism studied; row order is not kept.

Genes (20): FLT1, CAPN2, MAPK3, BAX, CAST, KDR, CAPN3, AKT1, CAPN1, VEGFA, ZHX2, VWF, TCEAL1, FGF2, TEK, BID, ANGPT1, CAPNS1, NCAM1, CAPNS2
Column: fonc-14-1355202.nxml-Table_1-Gene

Paper: PMC11327812
